Paper: PMC10232967
Gene lists read by software from the paper's tables and supplementary files (Rummagene). Names were converted to human gene symbols, whatever the organism studied; row order is not kept.

Column: DataSheet_1.pdf-0-Name
Caption: data extracted on 23 January 2022. Detailed information on the datasets is presented in **Table S1**  Click here for additional data file
Genes (23): ARHGAP11A, ATAD2, AURKA, BIRC5, BUB1B, CCNA2, CCNB2, CDC25C, CDCA8, CDK1, CDKN3, CDT1, CEP55, FANCI, FOXM1, KIFC1, MAD2L1, MCM4, MYBL2, NEK2, RAD54L, SGO1, TPX2

Column: DataSheet_1.pdf-1-CENPM
Caption: data extracted on 23 January 2022. Detailed information on the datasets is presented in **Table S1**  Click here for additional data file
Genes (24): ASF1B, ASPM, BRCA1, CCNB1, CCNF, CDC20, CDCA7, CENPF, CHEK1, GTSE1, HELLS, KIF14, KIF18B, KIF20B, MKI67, PCLAF, PIMREG, PLK1, POLQ, PRC1, PTTG1, RFC3, RRM2, UBE2T

Column: DataSheet_1.pdf-2-DTL
Caption: data extracted on 23 January 2022. Detailed information on the datasets is presented in **Table S1**  Click here for additional data file
Genes (23): AURKB, CDC45, CLSPN, DLGAP5, ESCO2, EXO1, FEN1, HMMR, KIF11, KIF20A, KIF22, KIF23, KIF2C, KIF4A, KNL1, MCM7, MELK, NUSAP1, STIL, TOP2A, TROAP, UBE2C, ZWINT
